Paper: PMC3435396
Source: Rummagene, which extracts columns of genes from supplementary tables. Genes are given as human symbols even where the study used another organism, and not in the table's order.

Column: pone.0044162.s009.doc-0-SNP_2
Caption: NARAC dataset. Two SNPs out of the 57 SNPs included in these models (see **Table S9**)  The list of SNPs included in the successful models showing association with Crohn’s disease. SNP positions refer to version GRCh37 of the human reference sequence.(DOC)  Click here for additional data file
Genes (30): CFH, IL24, TNFSF10, TNFRSF10A, IL6, BTK, IL1R1, CD80, NFATC2, IL21, C8A, KITLG, IKBKB, IL10, C1QA, AMHR2, VWF, MBL2, CD86, BMPR1A, CR2, LIFR, DAPP1, ITGB7, NRAS, F10, CCL28, GSK3B, SYK, IFNGR1

Column: pone.0044162.s009.doc-0-GENE
Genes (34): NRAS, TNFSF10, CD80, MBL2, HSP90AB1, IKBKB, ITGB7, AMHR2, KITLG, PDIA3, C1QA, IL6, TNFRSF10A, C8A, HSPA5, VWF, F10, NFATC2, BTK, IFNGR1, CCL28, SYK, IL1R1, LIFR, IL10, IL24, CD74, IL21, CD86, CR2, BMPR1A, DAPP1, GSK3B, CFH

Column: pone.0044162.s009.doc-0-GENE_1
Genes (24): C8A, IL6, IKBKB, CFH, IL10, HSP90AB1, F10, VWF, NRAS, NFATC2, CCL28, CD86, CR2, CD80, C1QA, GSK3B, MBL2, DAPP1, ITGB7, BTK, CD74, HSPA5, PDIA3, SYK

Column: pone.0044162.s009.doc-1-Leukocyte_Trans-endothelial_Migration_Pathway_1
Genes (25): RHOA, VASP, VAV1, NFAT5, PIK3CB, CLDN14, COX15, COX10, PPA2, ATP6V1F, NCK2, PPP3CA, ATP6V0A1, PPA1, SYK, IFNGR1, ESAM, TCIRG1, SHC4, IL10, PTPRC, CXCL12, NFATC1, CHUK, CLDN20

Column: pone.0044162.s002.doc-0-GENE
Caption: **Table S2**  The list of SNPs included in the successful models showing strong or moderate association with rheumatoid arthritis. SNP positions refer to version GRCh37 of the human reference sequence. (DOC)  Click here for additional data file
Genes (49): GAB2, NFAT5, RAC1, TLR3, IL6, IKBKB, TNFRSF10C, IFNGR1, ITK, SH2D1B, TRIM35, IRAK1, IFNGR2, CD40LG, PRKCG, SCIN, ASAP2, ITGB7, MARCKS, PRF1, CXCR4, IL26, NOX1, PIGR, CCR9, TGFBR1, IL24, ATP6V1A, ATP6V0A1, NFATC3, CXCL12, MASP1, HLA-DQA1, ITGB5, VASP, CLDN14, TRAF3, C8A, ADCY4, EDA, PIP5K1A, CARD11, JAM3, TNFRSF21, SHC2, CHUK, PAK1, GNG5, LYN

Column: pone.0044162.s002.doc-0-GENE_1
Genes (56): IRAK1, PIP5K1A, PDIA3, ITK, EDA, CCR9, C8A, ITGB7, NFYA, TNFRSF10C, ATP6V0A1, TRIM35, IFNGR2, IFNGR1, IL26, TLR3, IL6, HLA-DQA1, PRKCG, ASAP2, TGFBR1, NOX1, SH2D1B, JAM3, MASP1, RAC1, CXCR4, HSPA5, IL24, GAB2, PIGR, VASP, ATP6V1A, ITGB5, IKBKB, SHC2, TNFRSF21, GSK3B, CLDN14, CARD11, CD40LG, CXCL12, PAK1, MARCKS, ADCY4, TRAF3, BTK, GNG5, PIK3R1, PRF1, NFATC3, CHUK, NFAT5, SCIN, LYN, PRKCB

Column: pone.0044162.s002.doc-0-NCBI_GENE_ID
Genes (50): VASP, ASAP2, TNFRSF21, IFNGR2, PIP5K1A, ADCY4, JAM3, CLDN14, C8A, CCR9, IL26, IKBKB, IFNGR1, NFYA, CXCL12, ITGB5, NOX1, GNG5, LYN, ATP6V1A, SH2D1B, SCIN, ATP6V0A1, MASP1, ITGB7, RAC1, PDIA3, TRIM35, HLA-DQA1, NFAT5, IL24, MARCKS, IL6, TGFBR1, PRKCG, BTK, TNFRSF10C, EDA, PAK1, NFATC3, PRF1, SHC2, HSPA5, PIGR, PIK3R1, PRKCB, GAB2, CARD11, CXCR4, GSK3B
